Gene lists read by software from the paper's tables and supplementary files (Rummagene). Names were converted to human gene symbols, whatever the organism studied; row order is not kept.

Genes (10): RBM6, MED23, SP1, FEZ2, HM13, AMHR2, BCL7B, MLXIPL, MYO1F, RFT1
Column: 41588_2024_Article_1933.nxml-Table_2-Gene; 41588_2024_1933_MOESM3_ESM.pdf-29-Gene

Genes (696): ANKS1B, GBE1, SEC24C, GRID2, KCNQ5, CCSER1, ZBTB26, CTRB2, TBX10, KCNJ12, PPP1R3A, FRMD5, NHSL3, LRRC55, COG4, PSKH1, MAP2K7, PTPDC1, MAML3, UBE2L3, MPP2, FUT8, WWP1, DGKG, KCTD15, CLVS1, NFU1, REEP3, PML, HSD17B12, ZBTB46, NHERF2, TMEM18, ICAM5, MFSD2A, KIF16B, NFAT5, PDGFC, AK5, LPA, GALNT16, PLXND1, NME9, PCIF1, CLDN18, EBF2, PRKG1, MRPL21, GALNTL6, OLFM1, INHBE, PHF2, TGFBRAP1, AOC1, COMT, CRTAC1, HMGB1, ARAP3, FREM1, ZNF536, CTNNA2, ARHGAP15, GMIP, TAFA5, CLPTM1, MED27, SLX4, MTNR1B, ANK3, BTBD10, DR1, NEO1, PDILT, CSMD1, SLCO6A1, SLC5A6, ADH1C, PDE3A, GNAI3, BARHL2, MAGI2, LARS2, TUFM, XKR4, ALDH1A2, DSCAM, PSME4, MAST2, SLC14A2, LIPG, SORBS1, GPC1, TMEM106B, IPO9, SYN2, SF3B4, TTC28, IFNGR1, ITGAL, LINGO1, CCNE1, ZNF385D, HSPG2, DDX56, ARPP21, CACNG3, RSU1, GABBR2, LRPPRC, KAT5, TSC22D2, CPS1, GSE1, ELL, CACNA1C, MAP2K5, LMX1B, ZNF385B, GDF15, RANBP17, UBAP2, GIPR, ADARB1, PDE1A, LDB2, HS6ST3, TMEM87B, DAB1, HIF1AN, RORA, TRIM66, WWC1, TNRC6C, NELL1, CGGBP1, C12orf42, VAC14, KLF14, IQCN, RALYL, KMT2A, RASGRF1, IGF2BP2, FEZ2, AKT3, BUD13, SULF2, ILRUN, LACTBL1, CNOT12, RASGRP1, BNIP3L, GRM8, ZNF784, CCDC171, UBE2O, ANKS1A, SPHKAP, GALNT9, AP1S1, FARP2, CETP, OPCML, CDH13, POR, AQP10, SORCS3, FBRSL1, KLHL32, CYBRD1, BACE2, VPS13C, TET1, ABCA1, CDKAL1, KCNH2, SPATA19, SLC39A8, MAP4, GRIN3A, CEP120, NPY, POU6F2, VWC2, KCNB2, HEY2, PLPP3, OARD1, UBXN7, RASA2, TLE4, ATP2A2, SOX6, ZMIZ1, PAX5, TRIB1, EP400, RESP18, SMPD3, PLEKHA5, RABGAP1L, PMFBP1, DENND2A, RGS12, MPP3, NPAS3, LMAN2, TNRC6B, VIT, ASXL3, HNF4A, FIBCD1, MAPT, FABP2, UNC79, KCNQ1, PITPNM3, SH3YL1, MLLT10, DNMT3A, PDE4D, ASIC2, ABCA8, CSF1, VEGFA, CEP164, TFAP2B, FBXO21, DUSP6, FHIT, PDE4B, MCTP1, NOL4, PPM1K, DLG2, ANAPC4, HACD2, RFLNA, NCOR2, BRWD1, MACF1, AGBL1, TTC39B, NUP93, RELN, ABHD17C, ADCY3, SLC30A8, SEMA4D, SETD5, CACNA1I, ZNF507, LMO7, PAPPA, ABCC5, KLF7, TOX3, CDC27, INPP4B, CAMKMT, SYT14, MDFIC, ZNF100, VPS16, SKI, SGCZ, ZBTB7A, NKAIN2, ZNF644, DCAF16, DNAJC11, TCAIM, UBE3C, ADGRL4, DPYS, BAIAP2, AKAP6, SSBP2, RBPJ, FAM13A, NTM, SF3B2, TTLL7, FAM219A, CDH22, FBXL17, USP1, AXIN1, AGAP1, RPGRIP1L, BPTF, CAMTA1, NTRK2, P2RX4, LGR4, RNF115, PHACTR1, HTR4, SSPN, SLC35F1, PURG, SSR3, ZKSCAN2, FLT3, LARGE1, RBMS1, DIDO1, POC5, LIPC, MTRFR, BTBD9, LSM4, EPB41L4B, IGF1R, WSCD2, SNX19, LEPR, TRHR, SEMA3G, SP1, LINGO2, ELP3, VPS33B, EXOC4, TOMM40, CPSF6, CNBD1, USP14, ZNF335, CMIP, TRPM3, AGBL4, ENTPD6, PTPRN2, GOLGA3, BNC2, AP3B1, CAST, RANGAP1, ZNHIT3, TCF7L2, SLCO3A1, JAZF1, PTP4A1, CNGB3, OLA1, MAP3K1, DIAPH3, RREB1, MSI2, EYA2, ARL15, BCL11B, SSBP3, FTO, UBN1, H2BC5, RSPO3, ART3, FOXP2, MYO1F, ZZEF1, MCC, ITGB6, TNIK, ZBTB10, TEAD3, SIK3, LCORL, BMAL1, ZFPM2, PRKD1, AUTS2, ZFR2, DYRK1A, BRSK2, DHX36, MBNL1, KANK3, UNC5C, COBLL1, PCDH9, LRRC1, MFAP3, DPH6, TRAF3, RBFOX1, GPIHBP1, EPB41L1, FOXO3, C1GALT1, RAB11B, TTI2, CACNA1D, CSNK1G2, C19orf73, MC4R, ARID1A, TERF2, KLF16, ABCB5, CALN1, RCAN2, PCNX1, ZBTB20, LEMD2, PIK3C3, DSTYK, ADGRL2, MED23, GRM1, DYNC2H1, CADPS2, GTF2I, PCDH17, FOCAD, GRID1, KCNH5, TOPORS, TRIP12, GALNT13, DCC, ZBTB7C, RPTOR, GNAT2, AFF3, DCAF7, E2F3, CSGALNACT1, KCTD8, CD276, PDE1C, MYH15, RPH3A, SRP54, NUS1, SSH2, RBBP5, MACROD2, U2SURP, ANKRD11, PEAK1, DGKB, CEP68, USP34, SLC10A6, PKP4, SALL3, SOCS5, KCNK3, ZMIZ2, CFAP74, RERE, ADCY9, DOCK6, NIM1K, FOSL1, ADGRB2, EPHA7, THSD7B, LSAMP, TAOK2, BEND3, TPM1, RAC1, CDH7, NSFL1C, FGFR1, ZIC1, RBM6, INTS10, PATJ, SKAP1, TOM1L1, HEYL, LRRC43, JAKMIP3, TCF20, CD300LG, NLRC5, PDE8B, TTC38, GEM, BANK1, DPF3, FSTL5, DCUN1D4, NTNG1, EXT1, RC3H1, NFIB, LRFN2, CTBP2, TUT7, PRRC2C, ITCH, INKA2, STAG1, CD47, PCK1, SCARB1, STK33, GSAP, WNK1, RAB11FIP4, SEPSECS, PCM1, YTHDC2, MLXIPL, EFNA5, TYRO3, SEC16B, DENND1A, ITIH3, GGT7, HERC1, MYCL, RTN4RL1, ANKRD28, THRB, TSKU, LRMDA, WNT2, VRK2, MARK3, PDS5B, STRN, XXYLT1, SMCO4, METAP1D, KREMEN1, BARX2, EGR2, GP1BA, SH3D19, LPL, HERPUD1, SPOCK1, TTLL11, SOX5, SEMA6D, ANKK1, FBXL18, PRKN, SYNDIG1, HIVEP2, PTPRM, ACE, AMIGO2, PPARG, HNF4G, ZFP64, KAT8, ADGRB3, DDC, CCND3, CADM1, JARID2, GPAM, UPK3B, ZC3H4, EPHB1, NCOA5, ID1, CCK, LOXL4, ACP2, MTIF3, SCN2A, FHIP2B, CDH9, PDZRN4, HCAR1, TRIM35, EIF3M, RGS17, KANK2, NEUROD2, RIT2, TEX29, INPP5A, GCK, ADAMTS4, ZNF280D, NRXN1, PLK2, DGKI, RBMS3, DMGDH, LONRF2, AFF1, TUSC3, KCNMA1, TFDP2, PEPD, THADA, CADM2, CRTC1, GOLGB1, TRPS1, GRP, NCAM1, SNX13, ERBB4, DCLK1, GPATCH3, BANP, TMEM175, SLIT2, TSNARE1, CELF1, UHRF1, NUDT21, P2RX3, NLGN1, FAM114A2, MPPED2, HMGA1, GALNT2, SLC10A7, NCKAP5, TENM4, PLCL1, ABTB3, PCCB, KIAA1755, CXXC5, INSR, MDGA2, HMG20A, TUBD1, FASN, PLCB4, CPNE4, C1orf52, NDST3, UBE2E2, PUM1, TAL1, SNX10, NUDCD3, ZNF804B, ZNF853, ASCC3, PGPEP1, ZCCHC10, ZBTB35, POM121C, NAT2, EXOC6, CADPS, APOA5, BAZ1B, PGS1, SKOR2, IGLON5, TOX4, ZBTB42, PACSIN2, GADD45G, MET, RAB27B, PRMT6, RTN4, EHBP1, MAST4, PTGER3, ZCCHC7, WFS1, COLEC11, DLG4, TEX10, HIVEP1, FOXO6, GNG7, OPRM1, CPEB3, GPC6, SHQ1, NRXN3, MARK4, UBE3D, SDCCAG8, USP36, ALOX5, SLC12A3, TNRC6A, NUCKS1, ROBO2, BCL11A, CRB2, TRANK1, SLC9B2, NEGR1, GLP2R, DOCK1
Column: 41588_2024_1933_MOESM4_ESM.xlsx-ST_13-Unnamed_8

Genes (1982): INPP5A, GCNT4, H1-2, SULT1A2, COX8C, MUC21, DAGLB, MACROD2, ZNF580, HIVEP1, ALX3, RC3H2, YTHDC2, AMIGO3, UBE3C, HSD17B13, CRB2, TWF2, GCKR, PURG, SLC22A7, CNIH2, PRRT2, KCNB2, KLC2, CHDH, BTD, MYO1F, SSH2, ANKRD31, IRAK1BP1, CMIP, CREBZF, ASPHD1, KIAA1755, KIF1C, CSMD2, DDAH2, SAMD8, ATP1B2, PLCL1, EFR3B, PRRC2C, SOX6, ADARB1, SF3B1, GNB1, CSGALNACT1, SIK3, DDX10, SORBS1, TRIM72, ENO3, INPP4B, NPAS3, ARHGAP9, LMOD1, TRPS1, HPCA, ERLEC1, OCIAD1, TOP1MT, BAIAP2, AAGAB, TRIM33, UQCC2, ICAM1, SIGLECL1, IFT172, F2, CREB1, ARFGAP3, MYO9A, LMAN2, APH1B, CD248, EBF2, SNF8, SLC14A2, CTNNA2, CFL1, PARP6, SULF2, PTPRJ, ERICH2, TRIM66, NECTIN2, HTR3D, DPF3, MDGA2, CCNT2, GPR65, TBX10, RNASEH2C, MAP2K7, MYH7B, SIX5, KCNIP4, PHF13, GRK4, ARHGEF7, PCDHGB3, LMX1B, BACE1, ITGAL, RAI1, SHC3, SRR, NUMB, LIPG, IDE, VPS11, NTNG1, WWP1, HLA-B, POU3F3, PAM, NRXN3, CRIM1, GABPB2, ARPC1A, USP14, INTS10, GCK, PCSK7, OGFOD1, SLC7A6OS, SLC38A11, EML2, DNAJC1, CORO6, TGFBRAP1, MPV17, LCMT2, UNC5CL, RIT2, SHROOM1, CCK, HERPUD1, RETREG3, NUTF2, LY75-CD302, DGKB, CALB2, FARP1, SNX11, REEP3, ACP1, SHTN1, OR8H1, DYNC2H1, LIN7C, CNTN2, NUP88, TMEM134, PLCB1, MECOM, LBH, ZFP41, SYCE2, APOBR, ATXN2L, SF3B2, MCM6, SLC22A5, CTNNB1, TRAP1, GPSM3, CSMD3, JMY, CDH15, FOSL1, FFAR4, ZNF789, R3HCC1L, CYB5D2, AMT, BOLA1, PDCD6, CPNE4, EBF1, PCDHA1, PFN2, SUMO1, KCNK3, OR5D14, SLC24A1, RAB1A, CADPS, AXIN1, FADS3, ITPKA, HOOK2, CADM2, HEYL, LINGO1, PTPRD, GRIA1, ATP2A1, NSUN3, TNXB, OPRL1, GRAMD2A, APOB, FIBCD1, NFATC3, URM1, MKLN1, PDCD4, SLC4A2, ZNF605, GFOD2, PCDHGA6, DMC1, SALL3, PRDX2, NAV1, ARMC2, FAF1, PDGFC, SETD1A, PLAGL2, MPP3, STIMATE-MUSTN1, CTRL, PIGU, RGS7, PCDHGA5, TSC2, ZBTB10, MSI2, MCTP1, OVOL1, MED27, NCOA6, PHF5A, FRMD5, MEGF11, PSMC3, DNAI1, CIP2A, LY6G5C, TMEM59L, NOB1, PIAS4, PCDHGA10, CTCF, PCYT1A, PLEKHG5, KIF11, SIPA1, ACYP2, PLA2G6, PTPRG, MST1R, MPV17L, PRKD1, PDE1C, DNAH10, POFUT1, STAG1, POMC, TNFSF13, ATF6B, RANGAP1, PTPRT, POLK, TNRC6A, WHR1, DCAF4, PACRG, HNF4G, FHL5, DMGDH, UBAP1, YARS1, FLT3, LEPR, SFMBT1, DIAPH3, FAM227A, NUP85, ARL13B, ARG1, XXYLT1, KDM4B, SNX14, COA8, NEURL2, OR5B17, OARD1, NFU1, CRTAC1, EXD2, POU2F3, BCKDK, FABP2, PRRT1, FNDC5, FAM47E, SLC6A4, PROX2, FXR1, LMO1, NINL, ACOT8, MTMR11, LPAR5, LGR4, NUDT8, CDH13, CNOT12, SLC7A13, EIF2S2, UBE2O, NKAPL, CSHL1, NOL4, DGKG, ITIH3, MAPK3, RAB11FIP4, MYOC, CYBRD1, PLA2G15, TCAP, CAMKV, SLC12A4, TMEM175, SPDEF, SULT1A1, EHBP1, ZBTB7B, GNAT2, RNF122, RNF26, ITGAX, MPPED2, SGF29, AGPAT1, PHB1, STIMATE, KCNH6, CAMKK2, OR5J2, CEP164, PSORS1C1, NTHL1, CCDC18, OR2J3, ENO4, OR4C13, ZNF804B, PARD3, HHAT, LY6G6F, ZNF493, AZIN1, MAIP1, ZDHHC8, FAM219A, PSMB8, C2, VPS33B, PHF3, RAD52, IFT81, GTF2IRD1, SLC5A6, PSME4, NCKAP5, RAB27B, UNCX, FEZ2, ZRANB2, CDH7, TMEM219, PRDM13, ICAM5, CTBP2, PCDHGB2, ZNF268, GYG1, GPANK1, MLLT10, MIER3, CDKAL1, IL34, NFAT5, ZNF140, ADD1, GNAI3, SSPN, SNX13, PDE10A, PCDHGB4, NOS3, INTS8, DZIP3, ATG4C, PRC1, MRPL28, WDR82, SLC35G2, PDZRN4, CLPTM1, SPRING1, RPS10-NUDT3, UBXN4, POC5, CAST, TRAIP, CWH43, PTPRA, NALF1, PBX2, NR1H3, CABLES1, AUTS2, PRSS3, FTSJ3, BAZ2B, FREM1, IP6K1, HTR1F, S100PBP, FSTL5, KDM3A, NRG1, GLYR1, AFF3, SHBG, ZNF385D, PINX1, HAPLN4, HTR4, NARS2, DDX19A, CDH22, GNAO1, DDAH1, FADS2, CNBD1, PITPNM2, GGA3, ARPP21, CCNE2, GDPD3, FAM13A, PCDHGC4, ZBTB26, ZNF423, UBE2J1, FASN, MAK16, MTIF3, PRSS8, SNRPC, E2F3, EDNRB, TSNARE1, COLQ, ZNF385B, ST8SIA5, CCT2, BCDIN3D, MCC, MAML3, MYBPC3, NDST3, HMBS, FKBP5, DENND1A, FBRSL1, PSMG1, CFB, GALNT16, WARS1, PRSS53, H2BC1, CAD, KLHL32, MTSS2, ELAVL4, PRELID3B, VMP1, IGF2BP1, SLC12A3, LPL, ZFPM2, CCNH, ADAM10, SLC51A, KREMEN1, INCA1, CPSF6, DDB2, TSBP1, DDX42, MLF2, GAL3ST3, RAB11A, BRWD1, RALYL, LRRFIP2, UBA7, FAT3, PYDC1, PDE4B, TOPORS, BSN, PLCB4, INHBE, KIRREL3, NUDT21, CKB, MEIOSIN, RESP18, GTPBP1, SEMA4D, STON1-GTF2A1L, CNTFR, SMG7, ANKS1B, TUBD1, PDE4D, PCNX3, KBTBD4, MFSD2A, ZNF521, SEMA3G, KIF16B, LACTBL1, PTEN, TRUB2, FOXO3, DYNLRB1, PLTP, BCL11A, PRXL2B, PCNX1, POR, BMAL1, LYZ, GAB2, ADGRL2, HNRNPA1, NR0B2, AMIGO2, GPR149, ABCC5, TCF12, TNNI3K, TAP1, AMN, PGAP3, MICB, SLC10A7, ARFGEF1, DIDO1, ANAPC4, TNFSF12-TNFSF13, PPP2R3A, CCDC92, USP46, EI24, HEATR5B, JAKMIP3, SEC24C, SPHKAP, SEMA6D, AFF1, PLXND1, STRBP, SNX7, MTF2, OPRM1, RSPH6A, ARID5B, CHADL, DCTN2, DDX28, TSPAN1, MADD, SCAMP4, TMEM160, PPP1R13B, TRIM63, ADPGK, SLC43A3, KHDC1L, MMP9, TFDP2, RASGRP1, AGER, NRAS, BCL10, CDC25C, GPX1, MAP2K1, PACSIN1, ASXL3, L1TD1, PCDHGA9, SLC35D4, TUBG2, HLA-C, RPAIN, PCDHGA7, ZC3H7B, NREP, CCNE1, SLC35F1, RASA1, AP3M1, CKAP5, ZDHHC18, MRPL1, HIVEP3, MFAP3, TCEA2, PLD2, ABCA1, REEP5, ZNF101, ENHO, RAB8B, ZNF784, NME9, LRP4, NCAM1, CCDC47, BAG6, NEO1, PCDHGA4, NDUFAF6, PHOSPHO1, PRELID1, PEAK1, IL11RA, CHEK2, UBE2D3, LY6G6C, KCNK7, MAP2K3, CRIPT, ZBTB42, ARID4A, DLG4, TTC29, SLC16A10, KAT5, TTC34, STYXL1, SKI, SERPINE1, TNFSF12, PROX1, RGS17, CDK2AP1, FOXO6, PNKD, MTNR1B, NUP160, ADAMTS4, EDEM2, MRAS, AKAP6, POFUT4, EIF4G1, LAMA2, CTDNEP1, PCM1, LRFN2, OIP5, PRRC2A, FTO, ITCH, MRPS14, SUN2, LRRC8E, IDUA, LCT, ECE2, ADGRB2, CALML6, PTP4A1, RABGAP1, CACNA1D, CAMK1D, ZNF429, DCAF12, SAR1B, PABPC4, ZBTB6, KANK2, SLC17A3, ARPC1B, AURKB, ZBED8L, KCNH2, LSM4, GRIN2B, PPARA, FOXN3, SLIT3, RPL32, MAST1, PRKG1, RMDN1, SIM1, CSTPP1, DCAF16, FOXP2, VCL, GET3, RFT1, YEATS4, USP3, CELF1, MBIP, CDCA5, SCN2A, MSL2, PIGC, NUCKS1, COPZ2, PLCG1, NLGN1, GOLGA4, GLIS3, CADPS2, SF3B4, BUD31, HYDIN, TSNAXIP1, ALKAL2, TRAF3, RFXANK, TSGA13, SLX4, MTRFR, SCG3, JMJD7-PLA2G4B, HCAR3, EYA2, LILRB5, INHBC, IKZF4, PPFIA3, TNRC6B, INSR, LTA, FARS2, RELA, ARNT2, ARFRP1, KLF7, C4orf36, USP36, KLHL26, CNTNAP1, GOLGA3, NUSAP1, EPB41L1, NUPR1, FIGN, ENG, DYNC1I2, TTC12, HIGD2B, AVL9, FBXL18, SNX15, STARD3, AIF1, SHISA4, RAPGEF4, ANKK1, SLC25A29, MCCD1, RAB1B, ACTN1, ZNF777, DOK7, NCOA7, TXNL4B, GNAT1, BAG5, PAX5, POU5F1, PTCD1, ADCY9, NUP210, EHBP1L1, HMG20A, RNF103, HP, SOX7, MXD3, NBAS, TSSK6, ZNF853, TECTB, JMJD1C, CEP68, SLAIN2, KIF24, QNG1, NRBF2, RASGRF1, MPIG6B, SLTM, ABCG5, BNC2, KCNQ1, IFT57, TNNC2, NEGR1, PHACTR3, GPATCH3, ITIH4, GNAS, PHACTR1, ATXN7, ZNF250, ZMIZ2, SLC37A4, LRRC1, CAVIN1, ERBB3, CBX5, CALCOCO2, FBXO36, RTEL1, NFE2L1, RAP1A, RELN, RPS6KA1, BEND7, BTN2A1, NEBL, PPM1M, JARID2, MUC22, APOBEC2, ZNF664, SERGEF, OR8J3, GLI1, RPH3A, GFI1, TNFRSF6B, RARS1, AGBL4, CATSPERB, TRNP1, WWP2, MYT1L, FUT8, DDX56, TUFM, LSAMP, MAP2K5, ZNF280D, CLN3, GIMAP7, CAPZA2, EVI2A, PCDH9, SETD5, C6orf47, CCND3, FOXS1, EGLN3, CGGBP1, DAB1, ZNF350, PBX4, ZBTB35, DMXL2, PCCB, LRRC66, TSPO2, RBM6, SEMA6C, MLN, ITPR3, CSNK1G2, MLLT11, TFAP2B, POLR2L, NTM, RBFOX1, CCDC57, RTN4, MAP3K1, LEPROT, KDF1, GTF3C2, PCDH15, COPZ1, ELP5, NCALD, CDC27, AOC1, CLIP1, DMWD, ZZEF1, SLC9B1, WWC1, SLC8A1, LTBP2, PCDHGB7, H2AC1, H2BC4, UBE2W, TRMT1L, NUDT2, CNOT6L, MCPH1, PNMT, NPEPPS, GMPPB, DST, CADM1, ZBTB7A, FRS3, LDB2, DIABLO, TULP1, TMEM106B, PDAP1, SAMD5, NOP58, TEX35, VPS29, NSRP1, CHST10, GSAP, SLC25A12, VAX1, ERBB4, PCDHGC3, CENPO, CISD2, HAS3, MRPL21, UBAP2, TMEFF2, CLDN7, MAN1A2, DGKI, ZBTB46, PLA2G4B, LILRA5, GOLGB1, EVI2B, MUS81, RPS27L, PPTC7, TSKU, DPEP3, DSTYK, EXOC4, CACYBP, PCDHGB1, DGKZ, SMARCD2, LOXL4, RPTOR, TAGLN, DUSP6, CNTN4, DLG2, COG8, TAFA2, CAMTA1, AGAP1, CBY1, NMT1, UBE4B, RGS12, SH3YL1, ACAP2, PHF7, NDUFA13, PAPPA, PKM, DEUP1, PROS1, ABCB9, ARHGEF28, DNER, FBXO21, SCN1A, GKAP1, GTF3A, MDFIC, BTAF1, ISCA1, ABCC10, MED1, SYT4, ZFP91, TRIB1, SERPINC1, ATP5MC1, SENP3, PCLO, PITPNM3, GIPC2, CSF1, EP400, PSMC5, GALC, LYSMD2, EVI5, GPRC5B, DUS2, GPN2, VWA7, VAMP2, MAGI2, CACNG2, AQP10, FRYL, RHOA, ZNF414, CELSR1, PPARG, DNAJC27, SYT14, ALDOA, ZPR1, FBXL20, XPO7, USP38, MDH2, H2BC21, FAM47E-STBD1, TMCC2, ZMIZ1, DOCK7, PPP4C, RPAP1, KAT6A, STOML1, GRID1, ZNF839, XRCC3, IER3IP1, CFTR, EP300, LEMD2, AP1S1, SLC52A1, CCSER1, MYO1E, AK5, GPAM, MYLK2, ATP8B3, TCF7L2, POLR3H, SKIC2, ENAH, RHOQ, DCUN1D4, TDRD15, HRH1, KLC1, PPP1R3A, GRIN3A, ATP5MF, H2AC6, PSMB9, MAP3K19, DPH6, PSME3IP1, SP1, NFKBIL1, ZNF654, ENTPD6, RORA, LTK, LARGE1, CATSPER1, HSPE1, KIF5A, KIF1A, NUP93, GSS, ITGAM, TLCD3B, TNIK, H4C8, RSRC1, KCNN3, NELFE, MAPKBP1, DHX36, DCLK1, GRID2, FPGT-TNNI3K, NHERF2, KCNK4, HYAL2, GRM8, ZNF536, PARL, ZNF768, TM6SF2, ROBO1, GLI4, SDHA, NSD1, ACE, MYRF, OPCML, ZNF746, ARHGAP15, SEZ6L2, ZSWIM8, LSM6, TRMU, ARHGAP19, HSPA4, UBE2L3, BHMT, SBK1, CAND2, NCAN, DNASE2, HSD17B1, OTX1, TSPAN3, DEFB124, TCP11, RABEP2, PSMB10, ANK3, NPC1, COG4, KLHL40, ZBTB7C, RNF123, DCAF7, PCIF1, LPA, CETP, NDST2, LILRB2, TUSC2, ZBTB48, ANKRD12, TANGO2, SPI1, MBNL1, LRRC7, UBE2G1, NCK1, CLVS1, FAM216A, ULK4, IGF1R, IGF2BP2, AMBRA1, BTBD7, TTLL7, THAP3, LKAAEAR1, IQCB1, TOB2, ARL4D, CHMP3, MECR, NKX6-3, POU6F2, CALR, VWC2L, THUMPD3, PRKN, LTBP3, SLCO3A1, EFNA5, LST1, DNASE1, ABT1, TSPAN8, SGCB, HCN4, SCYL1, VWDE, BPTF, PPT2, RETNLB, C3orf38, FAIM2, CPNE3, TP53INP2, ATP6V1G2, CAMKMT, MAP1LC3A, DHODH, C8orf74, SMAD3, STX1B, CCDC171, UFL1, CCR10, WHRN, ARVCF, KAT2B, IQCN, MTCL3, LY6G5B, PDHX, SLC3A1, MYCL, CREB3L1, IQCH, ZNF169, NCAPG, ZGPAT, NPAS1, AKIRIN1, KIT, ABHD12, RANBP17, GPR61, MACROD1, CTF1, BABAM2, NTRK2, PATJ, KIAA2012, EPHB1, FAM234A, PSORS1C2, DR1, CAMK2G, F12, RIMKLA, PDXDC1, APBB2, OLA1, MAFF, TRMT61A, HBEGF, GBE1, ZNF646, USP35, TMED4, REXO1, MANBA, SRGAP3, TMEM161B, MPP2, CALCRL, PSMC3IP, IGHMBP2, CACNA1C, TBX6, ITPR1, CTSW, ADGRB3, BLTP3A, ARL14EP, ACP2, ANKS6, PLEKHA5, PCDHGB6, WT1, PTPRCAP, PCDH17, STRADA, MARS1, GPC6, SLC45A3, SPNS1, SLC44A4, PDS5B, SHOC2, SLC16A3, ST3GAL2, NCKAP5L, AP3B1, WFS1, SRPK2, RNF168, TCF19, BMERB1, CHP1, TEX10, ZNF696, AGBL2, MPV17L2, TPM1, CRIP3, UBXN7, PSKH1, RMC1, RBMS1, APC, PPP4R3A, RFTN2, RNF19B, ADK, CDK5, PAFAH1B2, RAPSN, CSDE1, KIAA0586, ANKDD1B, IPO9, SYT10, TYRO3, DUSP13B, PSTPIP1, LRBA, OR5T2, WNT2, ARHGEF26, LRRC46, ZCCHC7, PPM1K, LIPC, RGS14, PPL, LRRC10B, GMEB1, CSNK2B, FBXL19, RPL13, TRAF3IP2, SIDT2, ADCY5, KPNA2, DNM1, ZFHX3, NHSL3, KCTD13, CSMD1, SMPD3, PRR36, CSRNP3, MYBL2, SSBP3, CLDN18, MON1B, CNGB3, SGCZ, UBE2R2, PACSIN2, DCC, LRP1B, SMCO4, SETD9, SH2B1, GLP2R, CALN1, DDC, GLYCTK, COASY, RASA2, APOC4, ADCY3, VPS33A, MAP3K3, H4C3, RP1L1, ITIH1, UBE2E3, METTL21A, EIF2B5, HDHD2, PDE8B, SEPSECS, AKT3, NAGLU, NIM1K, N4BP2L2, MARCHF5, TRANK1, NFATC2IP, DCP2, MAD1L1, ABHD17C, RALY, AMHR2, PPP1R1B, PARD3B, REV3L, BMPR1B, ROBO2, IQSEC1, ZFYVE21, OR4X1, ZFR2, NKAIN2, NIPSNAP1, ANKZF1, RC3H1, NCOA3, NSFL1C, PCDH7, PCDHGA3, SEMA3F, RIOK3, MARK3, RTN4RL1, ALPK1, PTGER3, GIP, OR4C5, ATRAID, ZNF335, TM4SF19, COBLL1, CENPT, R3HDM1, TTLL6, SV2A, STRIP1, BTBD2, SLC39A13, OR4B1, KDM1A, RGS19, HMGB4, PPP3CA, VIRMA, SHQ1, STBD1, PGS1, TEX29, PCDHGA1, FLRT1, QPCTL, PKDREJ, CPSF4, GALNT2, PUM1, PTBP2, FHIT, CLVS2, FCSK, BCL7C, SPG7, HCLS1, STX19, CORO1B, ZNF639, CCL27, PLCB3, SNX10, CPEB3, EFEMP2, ZNF652, TEAD3, YDJC, SSR1, EDC4, IL27, ELOVL6, SCARB1, FAM114A2, SCN9A, TENM2, ARFGAP2, PNOC, JAZF1, GRP, SNAPC5, BDNF, APOA5, PKP4, ELP1, TOX3, ZBTB37, MYH15, TUBA4A, OTUD7A, GPN3, UBE2Z, HYOU1, HM13, PMFBP1, TRPM3, ICA1L, DMPK, C17orf58, HERC1, C1orf52, MGA, SLC17A4, RAC1, ZNF747, HEY2, ZNF10, FBXL22, HIVEP2, GBA2, ERBB2, LIN28A, ESRP2, ATP6V0A1, HIP1, FUS, SYMPK, NFIC, CXXC5, C6orf62, KLF16, RAB3IL1, CYP7B1, CYTH1, DNAJB4, ALKBH3, CD68, ERVMER34-1, SOX5, MYO1G, RNF5, IL20RB, DNAH1, DNAJC11, PCDHGA8, STAU2, COL16A1, NOTCH4, RERE, OR5AR1, LONRF2, MVP, KIAA0408, MET, ARHGEF15, ZNF7, HMGN1, GALNTL6, GNG7, PCK1, BAK1, CPQ, CFAP74, TTC39B, NFIL3, SEC16B, TSHZ2, DIPK1A, HFE, FARSA, TCTA, NCOA5, MLIP, TCF20, UNC5C, SLC17A1, SLC22A3, ZNF668, EHMT2, FNBP1L, RTF1, TTC38, COMT, ANKRD29, SOX15, GPC5, SUGP1, TBC1D5, DPEP2, ZFAND4, POU2F2, PDILT, REM1, ACO2, CILP2, HSPA1L, CHD4, ENKD1, TEF, DYNLL2, ERI1, RARB, PPP2R5C, SORCS3, SPATA18, GTSE1, POC1B-GALNT4, CTSA, HCAR1, INO80E, AK1, SKOR2, KCNQ5, ZEB2, FOXP1, SYNDIG1, TBX21, YLPM1, OR4C15, STAB1, PPIL2, PPP2R2A, HSPD1, SNRPD2, DOC2A, KCND3, TSC22D2, MAST3, SENP8, LCORL, NDUFS3, ASZ1, ZIC4, VKORC1, BRINP3, HPR, IFT38, RIPOR1, CNTNAP2, MPHOSPH9, GRK6, DNM3, ITGB6, BTN2A2, HMGCR, ATP2A3, JMJD7, MAU2, TCERG1L, SMG6, ZNF644, PLA2R1, PPY, XKR6, WNK1, RCAN2, HNRNPK, HDAC9, ZWILCH, PKHD1, GGT7, NLRC5, HLA-DRA, BAZ1B, LAT, EPN1, SRP19, DAG1, RPL4, CKM, CCDC85A, JUP, KNOP1, MYO16, GATAD2A, PRAM1, NUDC, JOSD1, WRN, VDAC2, PLPPR1, SYNDIG1L, ASIC2, LRRC43, SOWAHA, APEH, SLC35F6, HHLA2, TCEA3, ETV5, DOCK1, RAB5B, ASCC3, TMED5, PCDHGA2, NUS1, DDX39B, ZHX2, SKIDA1, SBNO1, SNX32, PHF1, RPGRIP1L, DPYSL4, HS6ST3, C1GALT1, MACF1, DNMT3A, RTBDN, BUD13, SLC39A8, MSANTD1, ABHD16A, CHFR, BBS2, HSD17B12, H2BC5, MYL4, DCUN1D5, MLXIPL, PTPRN2, SLITRK6, BEND5, CDH4, WWOX, ZC3H4, ESYT3, LACTB, TTLL9, LCAT, PRIMA1, TRIM64C, MSRA, LDHAL6B, NFIB, GMIP, PLLP, KCNJ12, ABCB6, DPYD, CBX1, NAALADL1, UPK3B, CTNNA3, EFCAB5, FHIP2B, UBN1, RAB11B, DUSP3, TUSC3, SLCO4C1, ID1, RNF103-CHMP3, NRXN1, ILRUN, CDHR4, CNTN5, TNC, MAP6D1, MARCHF2, ARID1A, FEN1, NOP14, CDK12, DHFR2, NCF2, GSTM2, SP4, CD300LG, APIP, SPTBN5, ANKFY1, EVI5L, RSPRY1, DCST2, SDCCAG8, BCL11B, OR5B3, SOCS5, ZSWIM1, RNF167, EDEM3, TRIP12, TYW5, CEP120, POU4F2, TUT7, TMEM163, FNBP4, RPS28, PCED1B, EPM2AIP1, MTARC1, RPS6KB1, ARHGAP1, SLC41A1, AARS1, MON1A, DDX20, DIS3L, TAOK2, TTLL11, FOLH1, POFUT3, ANKRD28, MSH5, GPR139, ZNF655, ZNF615, DNAJB2, IP6K3, AKT1, SKOR1, CAMLG, RSPO3, GCDH, YME1L1, ZNF507, CCHCR1, SGCD, VAC14, VPS16, TRHR, ABHD17A, KPNB1, HACD2, MST1, HSF5, HSD3B7, MTCH2, SRP54, DENND4A, PSMD6, TENM4, CORO1A, PTN, ACMSD, MEGF9, ALDH1A2, KLLN, TCTN1, GINS1, MAST4, BBS4, INKA2, SLC60A2, GIPR, DDX19B, PLXNA4, MRPS7, PHIP, PFN1, BMPR2, COMMD5, PEPD, SAE1, B4GALNT2, C2orf69, SLIT2, BANP, GAPVD1, SPOCK1, LY6G6F-LY6G6D, THSD7B, HNRNPM, LRP12, CRTC1, TAL1, BOLL, PDE4C, STK24, VPS4A, C2CD4A, C12orf42, MAP3K11, THADA, KAT8, KLHL8, SSBP2, L3MBTL2, GAK, MMP24, ZCCHC4, PIK3C3, NF1, RBM5, CDC42SE1, CD151, DRD2, TMEM18, FBXL17, RBBP5, EXOC6, CELSR2, CAMTA2, TOMM40, MEF2C, PCSK1, ANKS1A, SLC9B2, MED23, ERAP1, C19orf73, SYNCRIP, RSU1, METAP1D, PML, CYP26C1, ADAMTS10, MARS2, BANK1, PID1, BARX2, PCDHGA11, GALNT4, TRIM54, TARBP2, ZNF318, RBMS3, SMIM21, PNPO, RREB1, COX4I2, MLH1, ONECUT1, FIBP, RPS6KB2, TAFA5, SWI5, ARL15, YJEFN3, ATP5MF-PTCD1, MLX, ANGPTL4, BACE2, NRN1L, KCNMA1, LRMDA, LRRC55, STK33, PACSIN3, SLC4A10, RRN3, TMEM258, FADS1, PCDHGC5, CENPE, MINK1, LINGO2, PTPRN, GAS7, SP5, AHR, BMP8A, LY75, ZNF581, EXT1, TOMM22, BNIPL, CRLF1, PARN, NUDT3, ZBTB20, NCOA1, FST, STX4, USP16, HGFAC, KLHL21, NOP2, CCL22, DDX17, ANAPC10, TTI2, TMEM54, ZNF408, PCDHGA12, TMEM266, DOCK6, IQCK, PACS1, RAB29, NUDCD3, CERT1, RING1, SNX21, SMIM29, DARS1, TFPI, PRMT7, RNF43, SLC22A4, DPY19L3, TBC1D10B, UNC79, ZKSCAN5, TIMP4, HNF4A
Column: 41588_2024_1933_MOESM4_ESM.xlsx-ST_15-Supplementary_Table_15_MAGMA_gene-based_analysis_Bonferroni_significant_results

Genes (149): APOBR, FADS3, SULT1A1, THUMPD3, NPIPB7, H2BC5, DDB2, NOMO1, MAP2K5, BMAL1, PRAM1, TSPAN3, MCM6, OGFOD1, C1QTNF4, SNRPD2, SETD9, SPNS1, CSGALNACT1, GDPD3, ENO4, RPAP1, ATP13A1, UBA7, CCDC171, MINK1, HIRIP3, FARP1, BCL7B, ZNF414, TRIM73, MYO9A, HM13, ATP5MF, ABCB9, TMEM225B, ABCC5, PKDREJ, LPL, RBM6, PAM, SSH2, ATRAID, SLC5A11, SPDYE18, VPS13C, ICA1L, EYA1, EXOSC6, CRIM1, FEZ2, SGCB, RFT1, ATP5MC1, MCC, PACS1, PCCB, FAM114A2, MAPK3, ZKSCAN5, REELD1, PPP4C, ITCH, POC5, CENPX, MLXIPL, H4C8, VPS29, ARL6IP4, FADS2, RMC1, MED23, METTL21A, FADS1, LMOD1, NEGR1, EIF3CL, TP53INP1, SULT1A2, FTSJ3, CCDC57, PHF13, EIF3C, HSD3B7, SERPINI1, NPIPB12, SP1, POLK, CLN3, BCL10, BCKDK, ABHD17C, LGSN, GPR61, PABPC4, ACP2, COLQ, MEF2C, ZNF668, PRC1, ITGAX, STX4, TUFM, YPEL3, DCP2, SIDT2, CYP21A2, DDX56, BTN2A2, MYO19, JMY, TRAF3, CALCRL, ETS2, TAGLN, PLCL1, TIPIN, INTS10, SGF29, PPM1G, TTC12, INO80E, OCIAD1, NPIPB2, PCSK7, RPS26, EIF2S2, HSD17B12, ERBB3, PJA2, NOP14, RGS17, TMEM258, CEP68, YEATS4, NPC1, PRR13, MYBPC3, SPDYE5, NUP210, NR1H3, MYO1F, SHTN1, LYZ, AMHR2, KMT5A, CLEC18A, MARS2, ETV5
Column: 41588_2024_1933_MOESM4_ESM.xlsx-ST_31-Unnamed_3

Genes (11): MED23, HM13, CENPX, AMHR2, SP1, RFT1, BCL7B, MYO1F, MLXIPL, FEZ2, RBM6
Column: 41588_2024_1933_MOESM4_ESM.xlsx-ST_32-Unnamed_3

Paper: PMC11549047
